Paper: PMC8035321
Gene lists read by software from the paper's tables and supplementary files (Rummagene). Names were converted to human gene symbols, whatever the organism studied; row order is not kept.

Column: 41467_2021_22397_MOESM5_ESM.xlsx-Sheet1-Gene_and_protein_characteristics
Caption: and inflammatory pathways such as interferon signaling in transcriptomes of human hearts with dilated cardiomyopathy**1**  Supplementary Data 1
Genes (238): KDM4D, COL8A1, ADAMTS9, BCL9L, STAT6, TRIM56, ZEB2, COX17, ATP13A3, BCL3, CDKN1A, C1GALT1, MRPL33, TICAM1, MAST4, NOTCH2NLA, ZNF462, CCL1, ANXA6, TNFRSF1A, RNASEK, PTPN21, NFKB2, CD69, OSBPL3, TLNRD1, TYMP, CFB, TSC22D2, UGDH, JADE2, PPP1R15B, PLEKHO1, TNS3, SERP1, SLC22A4, DESI1, MFAP2, CXCL8, PSMB8, SLC12A7, KCNMB1, MYMX, APOL3, NAGK, DPYSL3, C16orf95, PLEKHM3, TRAF1, USB1, NECAP2, MLLT11, MGLL, PTGS2, NDRG4, MAMDC2, SP100, DAXX, ANKFY1, FGF5, DSEL, EHD1, PSMA5, YRDC, PDLIM4, PNPLA8, COXFA4L3, C6orf62, RUNX1, ODF2L, MAP3K5, CBLL1, CCN1, MT1F, BPGM, IQCK, CFLAR, TNPO1, CDH11, GNG5, PNP, ROBO1, IRF1, SQSTM1, GPR137, TTC27, GGH, MOB3C, TNIP2, ITGAV, ABCF1, RND3, SLC12A2, SH3RF2, CLDN5, NFE2L1, PTGER4, PTPRK, DDIT3, RIN2, BDKRB2, C5orf46, NLGN1, TGFBI, TPM1, RAB13, NNMT, EFR3A, SMAD3, PKIG, STAM2, LIPG, THSD4, TNFSF10, RGMB, UFM1, UBE2L6, PARP10, IFNGR1, TMEM165, PTPRE, DNAJB6, ABCG1, NEIL2, SKIC2, GNGT2, PHACTR1, SEC61G, GTPBP1, NFKB1, RSPO3, ZC2HC1A, CCL2, PMAIP1, GBP2, COL13A1, MT1X, IRF9, NFATC4, ECE1, SERTAD2, FNDC3B, RFTN1, CHRNB1, DNAJC3, STAT1, CNTNAP1, LGALS8, FBXO32, HRH1, CSTB, NCOA7, MITD1, SMPD2, CCL20, NEDD4, ARSJ, B3GNT5, ETV3, CDC42SE2, PSME2, LAMP3, SMIM13, EMILIN2, AP5Z1, YAE1, CASP4, FADS3, ZNFX1, FBXL13, RELA, PDCD1LG2, TMEM132A, SAV1, PIK3CD, MT2A, BACH1, SH3BP5, NFKBIZ, COL4A2, PFKL, PARP14, ARL5B, MAPK6, BBIP1, FSTL1, SLC52A2, PDP1, ATF5, ETS2, KIF13A, TNFRSF10B, TGFB3, ATP6V1B2, SEC24D, AHDC1, SF3B4, PXDN, MARCHF3, MAPKBP1, SELENOK, MAN2A1, SBNO2, SEC61B, SNX11, SULF1, CDC42SE1, RANGAP1, ANXA7, MOV10, HDGF, DCUN1D3, CNDP2, CCL5, APBA3, MAP1LC3A, SPRY1, COX19, HSPA1A, IKBKE, LHFPL2, SRGN, VEGFA, PSME1, IFI35, SELENOI, NAV2, CYB5A, PAQR3, ADCY4, TANK, TCF4, TMEM39A, NT5DC2, CALD1, TMF1, MRPL24, SLC11A2

Column: 41467_2021_22397_MOESM5_ESM.xlsx-Sheet1-Unnamed_1
Caption: and inflammatory pathways such as interferon signaling in transcriptomes of human hearts with dilated cardiomyopathy**1**  Supplementary Data 1
Genes (235): DCUN1D3, SMAD3, IFNGR1, TNIP2, DDIT3, PSMB8, RANGAP1, CALD1, NEDD4, TNS3, ITGAV, BACH1, MAN2A1, KDM4D, BBIP1, SLC12A2, COL4A2, NDRG4, SERP1, BCL3, PXDN, NAGK, ANKFY1, IFI35, NFATC4, TICAM1, OSBPL3, EFR3A, MT2A, EMILIN2, NFE2L1, TGFB3, C16orf95, RIN2, ECE1, TANK, CD69, TMF1, TCF4, ARL5B, C5orf46, TYMP, APOL3, MT1F, PFKL, MT1X, ATP6V1B2, PPP1R15B, SEC61G, ROBO1, CCL5, PLEKHO1, MAPK6, UFM1, PDP1, ABCG1, ARSJ, JADE2, TPM1, PSME2, PTGER4, ABCF1, DESI1, CXCL8, MOB3C, GTPBP1, COX19, DSEL, TNPO1, IRF1, FBXL13, CNTNAP1, MAST4, CASP4, SELENOI, THSD4, CDKN1A, AHDC1, ZNF462, UBE2L6, STAT6, C1GALT1, SERTAD2, EHD1, CCL20, SLC12A7, HDGF, ODF2L, SLC11A2, ZC2HC1A, PKIG, RELA, TTC27, RGMB, MLLT11, HSPA1A, FGF5, KIF13A, SQSTM1, KCNMB1, CFLAR, SP100, DPYSL3, MRPL24, CLDN5, COXFA4L3, SBNO2, LAMP3, FSTL1, CBLL1, PLEKHM3, TMEM39A, DNAJB6, MAP1LC3A, SMIM13, GGH, MGLL, MAPKBP1, SEC61B, UGDH, PHACTR1, PDCD1LG2, MOV10, ANXA7, LHFPL2, MRPL33, GPR137, NFKB1, MAP3K5, MITD1, GBP2, ANXA6, ETV3, DNAJC3, SKIC2, DAXX, GNG5, TGFBI, SLC52A2, CDH11, ADAMTS9, TMEM132A, NAV2, NFKBIZ, NT5DC2, PDLIM4, IKBKE, SLC22A4, MFAP2, FNDC3B, FBXO32, ZEB2, NCOA7, PMAIP1, SNX11, PTPRE, COL13A1, SAV1, CFB, CHRNB1, GNGT2, PTGS2, CYB5A, RAB13, STAT1, SEC24D, PSME1, NFKB2, USB1, PARP10, TNFSF10, PNP, TMEM165, IRF9, PTPN21, COL8A1, PTPRK, TNFRSF10B, SRGN, LGALS8, BPGM, HRH1, TNFRSF1A, CDC42SE1, SH3RF2, FADS3, RSPO3, ATP13A3, SMPD2, PIK3CD, ATF5, SPRY1, B3GNT5, SF3B4, LIPG, IQCK, SULF1, TSC22D2, CSTB, CCL1, PARP14, PAQR3, TRIM56, YRDC, AP5Z1, TLNRD1, VEGFA, BDKRB2, RNASEK, APBA3, NNMT, YAE1, ETS2, C6orf62, RND3, PNPLA8, NECAP2, BCL9L, SH3BP5, TRAF1, RUNX1, PSMA5, SELENOK, CCL2, MAMDC2, ADCY4, NEIL2, CDC42SE2, COX17, CNDP2, RFTN1, CCN1, NLGN1, STAM2, ZNFX1
